Source: Rummagene, which extracts columns of genes from supplementary tables. Genes are given as human symbols even where the study used another organism, and not in the table's order.

Genes (314): ADRM1, PTBP1, POLA2, SPNS2, PNISR, SDHB, H3-5, WBP11, MAU2, GID8, POLR2D, METTL14, POLD3, SRRM1, USP5, SPOP, ZCCHC10, EPPIN, RPS3A, DHODH, ESRRA, GINS4, PWP2, PCID2, ATP6AP2, ELOB, PLCZ1, VPS16, MCM3, ATXN2, SNRPA, SOX5, MRTO4, ATP6V1H, CMTR2, CNOT2, RTEL1, TET2, COPB2, TSC2, YY1, UBA3, POLR3F, UBE2A, WDHD1, BRD1, RAD51C, PRPF31, EXOSC2, PDRG1, ATXN7L3, PSMC1, CYCS, USP22, CTR9, KIN, ORC5, MED30, PPAN, RPS13, ERCC2, RBM22, ATP6V1G1, NEDD1, CUL2, NCBP1, TIPRL, CCNC, ARID4B, KEAP1, MED9, TIAL1, GABPA, MED8, UBA2, KIF23, DDX6, PSMC3, DPAGT1, POT1, CAPZB, RAD51, CDCA8, INTS13, PSMC5, GTF2A2, CMPK1, PTPA, NCAPD2, OGT, CHD1, GART, DRG1, GRWD1, GTF3C1, ATP6V1B2, CLASRP, PSMD4, PGAM1, PSMD7, NAA20, COPS4, UBE2H, PRIM2, CEP43, CMTR1, RBX1, MARS1, BCAS4, SUGT1, PSMA2, NCAPG, GRB14, CCNB1, PFAS, WDR7, CNOT4, XRN2, TONSL, ACLY, EIF1, MTHFD1, EIF2AK4, YWHAE, TRIAP1, ADAT2, GMPS, PPP1R8, ANAPC10, MBIP, POLR2H, ORC4, C18orf21, GZF1, HSPA8, MEPCE, ASH2L, TYMS, RACGAP1, RBM12, ARIH1, TPI1, LSM12, RFT1, BCL2L14, PNRC1, MNAT1, FOXK1, CCNL1, TMED10, ALG2, TSC1, EIF3G, RPA3, TAF3, SMIM17, LUC7L3, RPL21, BRD2, NAE1, ATP6V1D, NAA25, PPAT, SINHCAF, RFC4, SF3B1, PABPC1, RPL31, DDX56, ATP6V1C1, NUCLEOLIN, SETD2, PSMD12, ACTL6A, CCNA2, TBP, PPP2R3C, CDC20, MYC, PUF60, MAEA, WDR5, DUT, SCAF8, DNAAF5, CDK8, PSMC4, RNF40, QARS1, ATP6V0C, NRF1, HEMK2, TSEN54, EIF2B5, RPL13, PI4KA, TTI1, CNOT8, PCBP2, PPP4C, NUDCD3, CTPS1, RPS12, DPH1, DAZAP1, YPEL5, RPL18A, STAG1, RNGTT, TTI2, TNPO1, PNO1, PTPN23, ALG1, NOLC1, CNOT3, TOP1, TXNRD1, ELOF1, ATP6V1F, FLII, TMEM258, NEDD8, PSMD2, EGLN1, MED20, DAD1, OXSR1, CSNK2B, VHL, KCTD10, CYB5R4, ERCC3, HNRNPA2B1, PAICS, PSMG3, ATP6AP1, ORC3, BTAF1, XRCC3, NIFK, GAPDH, ELP5, ADSS2, RPN1, PSMC6, FBXL17, PPIH, SRCAP, CAP1, TMEM205, COPS5, RACK1, GNB1L, THOC6, DENR, ZER1, CAD, RPRD2, PSMD6, EIF3H, SNRPD2, ATP6V1E1, TOX4, ATP6V0D1, TAF8, NUDT5, WDR73, SUPT6H, SNU13, MAD2L2, PSMD3, SACM1L, ANKHD1-EIF4EBP3, RPS25, CAMLG, CFAP20, WDR82, IMPDH2, TELO2, ATIC, WBP4, PSMC2, ISG20L2, GINS2, CCT6A, GINS3, SEPTIN7, UMPS, DDOST, PAXBP1, THOC5, GMPPB, DHDDS, ATP6V0B, MEAF6, CIT, RAD51D, ENY2, PFN1, EIF4G2, DNAAF10, CUL3, MYH9, WDR26, SNRNP70, TAF2, ATF4, PSMD14, ATP6V1A, NUDC, PPRC1, PELO, RPL7L1
Column: NIHMS1845179-supplement-2.xlsx-Hits_FDR0_05_GAPDH_Control-GeneID
Caption: approach (Figure 1B). The full list of hits from the screens is presented in **Table S1**

Genes (312): PCBP2, CAD, RTEL1, RPRD2, CCNL1, CMPK1, CMTR2, MYC, POLR2H, USP5, RPL7L1, CAPZB, COPS4, UMPS, PSMD6, YPEL5, DNAAF10, PPAN, NUDC, ACLY, DNAAF5, MED9, ERCC3, RPL21, VHL, UBE2A, ATP6V0D1, NUDT5, TAF2, NCAPD2, GINS2, NOLC1, GABPA, GRWD1, ESRRA, RPS25, SINHCAF, INTS13, DCP1A, MED30, TMEM205, ACTL6A, RPL18A, VPS16, ATXN7L3, RAD51C, CEP43, OXSR1, GMPS, MRTO4, TADA2A, CAMLG, PAXBP1, YY1, CDK8, POT1, DRG1, IMPDH2, XRN2, DHDDS, ASH2L, PPP4C, SPNS2, PPAT, PFAS, GMPPB, TRIAP1, MTHFD1, THOC6, DUT, WDR82, MEPCE, WDR73, EIF1, SNRPD2, TTI2, RAD51, EIF3G, MBIP, DPH1, NAA25, DHODH, YWHAE, ADSS2, SF3B1, TAF8, UBA3, CUL2, WBP11, GZF1, DAD1, TYMS, CNOT4, TOP1, SETD2, NAA20, PLCZ1, WDR5, ISG20L2, CNOT8, TSEN54, PSMD2, ANAPC10, FBXL17, TONSL, GTF2A2, MAD2L2, TOX4, SNRNP70, CKS1B, PSMA2, POLD3, NRF1, RPS12, EXOSC2, ANKHD1-EIF4EBP3, CYCS, TET2, GAPDH, RPS13, TELO2, PSMD12, PDRG1, ZCCHC10, PSMC2, CCNA2, CLASRP, GRB14, ATP6V1F, SMIM17, KCTD10, PSMG3, SOX5, PRPF31, NEDD8, CTPS1, ATP6V0C, RBM22, PABPC1, ATP6V1G1, NUCLEOLIN, HEMK2, PSMC1, ATIC, PSMD4, RPL13, PTBP1, BRD2, ATP6V1B2, HSPA8, CHD1, ENY2, METTL14, RNF40, MCM3, CNOT2, EIF2B5, TMED10, UBA2, MAEA, PRIM2, ARID4B, WDR7, PTPN23, ATXN2, COPS5, FOXK1, DAZAP1, PSMD14, XRCC3, ATP6AP1, CIT, GINS4, DPAGT1, MEAF6, EIF3H, EIF4G2, MED20, STAG1, SNU13, TMEM258, CCNC, TSC1, TTI1, WDR26, SDHB, RFC4, PSMC5, NEDD1, SRRM1, RPN1, PUF60, CNOT3, TIAL1, GTF3C1, ATF4, PCID2, ORC5, KEAP1, THOC5, OGT, PSMC3, LUC7L3, RAD51D, RACGAP1, H3-5, POLR2D, RPL31, SCAF8, CDC20, PPP1R8, PELO, PFN1, ELOB, USP22, RNGTT, PPIH, WBP4, LSM12, ATP6AP2, CUL3, TXNRD1, GID8, CSNK2B, EPPIN, ATP6V1C1, ADAT2, RPA3, ALG2, NUDCD3, RBX1, SACM1L, PSMC6, KIN, PI4KA, MAU2, SUGT1, BCAS4, ATP6V1D, CDCA8, PWP2, ATP6V0B, KIF23, PSMC4, TBP, EIF2AK4, ATP6V1H, CAP1, CCNB1, SUPT6H, NCBP1, HNRNPA2B1, CCT6A, ATP6V1A, COPB2, POLA2, DENR, UBE2H, ERCC2, ELOF1, NIFK, RBM12, ALG1, SNRPA, RPS3A, PSMD3, PNRC1, CYB5R4, PNO1, DDOST, ADRM1, PGAM1, ZER1, TAF3, SRCAP, PAICS, RFT1, TSC2, CTR9, DDX56, PPP2R3C, GNB1L, GINS3, MNAT1, GART, SPOP, FLII, CMTR1, PSMD7, ORC3, NCAPG, EGLN1, ATP6V1E1, POLR3F, PTPA, NAE1, RACK1, BRD1, PPRC1, BCL2L14, MYH9, ELP5, BTAF1, ARIH1, DDX6, MED8, ORC4, TPI1, TNPO1, PNISR, WDHD1, TIPRL
Column: NIHMS1845179-supplement-2.xlsx-Hits_FDR0_05_GAPDH_Control-Symbol
Caption: approach (Figure 1B). The full list of hits from the screens is presented in **Table S1**

Genes (351): SCAF1, SF3A3, THOC1, HIGD1C, B4GALNT1, XRCC2, MRPL57, GNB1L, ORC5, RPP38, BCL2L14, GINS3, PRMT5, CDS2, PSMA7, LSM12, ELOF1, BRAP, SP1, TFAP2A, ADCY6, POLD2, POLR2H, RRM1, XRN2, CTPS1, BCAS1, RNF41, NUP54, TBCA, MON2, NCAPG2, GLTP, UBE2A, NAA20, ANAPC4, TYMS, NCKAP5L, DDX54, XPO6, RARS2, PRIM1, DAZAP2, LSM11, ZNRF3, FAIM2, HSP90B1, VPS29, MCM3, NEUROD4, GEMIN6, SLC61A1, MRPL39, LARP4, MRPS35, TAF2, GDF11, KRT85, TMEM258, ADAMTS20, CMTR2, BRF1, PGGT1B, HYOU1, ATXN7L3, ATP6V0C, IARS1, PRKDC, METTL16, MRPS9, CNOT1, CDCA3, PABPC1, VEZT, CARS1, ATP23, GEMIN5, EIF1, NUP160, RHEBL1, ATP5F1B, LMBR1L, POLR3D, MRPL47, SLC35B1, SNRPA, CWC15, RPN1, SKA3, INHBE, NDC80, UBTF, CNTN1, WDR73, HOXC12, LRRK2, OSGEP, KRT82, ERBB3, TESPA1, PPIL4, TFDP1, MEN1, SS18L2, SRSF7, RPS13, FLII, DHX9, SRSF1, CLEC6A, MRPL51, PYROXD1, CSAD, SF3A1, HOXC8, TTI1, NAA25, MYBL2, RPRD2, GEMIN2, ALG2, RCL1, LALBA, UBA1, TGFBR1, POLR3C, DUT, POLR3B, YPEL5, WDR26, WDR77, BCL2L2-PABPN1, NUP133, ZKSCAN2, KRT7, SHMT2, GRB2, PAXBP1, TSEN54, SNUPN, THG1L, CFAP20, SNAPC5, EIF4A3, RPL8, ZBTB7B, EEF1A1, ELAC2, TSC1, GLI1, SERPINB6, HNRNPK, DNAJC8, CACNB3, ACTMAP, QARS1, ITPK1, ACTB, KDM4D, OSTC, TRMT10C, COXFA4L2, CYB5R4, ELP3, BCDIN3D, IGFBP6, RAD51C, POT1, FAM186B, CELA1, NCAPD2, HOXC11, NCAPH, DIMT1, TAMALIN, TAC3, METTL3, KRT73, UBA3, PELP1, PHB2, BRF2, PFDN5, MRPL37, PPP6C, SLC38A1, CNOT11, GTPBP4, MRPS11, PTBP1, SEH1L, METTL14, HAUS3, ASH2L, APOF, KRI1, SNRNP40, GINS4, POLR3H, PRPF40B, SON, DOHH, ATXN2, QRSL1, CSRNP2, LYZ, CXXC1, GLIPR1, DNM1L, CYCS, TSC2, GABPA, ABCE1, ALYREF, LUC7L3, TSPAN31, GMPPB, RPS29, CAPRIN1, TRIAP1, PA2G4, RTEL1, RPL34, ALG1, RTCB, ATG101, DAD1, CCT7, ALG10B, SPRYD4, NUP58, LONP1, DENR, LRRIQ1, HNRNPA2B1, CORO1C, LSM6, FAM186A, PPP1R8, DDOST, MCMBP, ZFP36L2, NUP35, STAC3, TTI2, ZER1, PUF60, PSMD13, ANKRD52, ACVR1B, CTDP1, KRT1, YTHDF2, CNOT3, ITGB7, DTYMK, SRRM1, DPAGT1, RAD51D, PSMD12, RUVBL1, WDHD1, SPC25, COPB2, TROAP, MAU2, FANCL, MARS1, SCAF11, HOXC6, DNAJC11, MYH9, ABT1, CLASRP, TERF2, ANO6, ANKRD6, DDN, RACK1, SOAT2, CCAR1, SRSF6, LEMD3, SOCS3, ENDOU, PPIL1, TRAPPC3, ATP6V1D, UBE2H, PPIAL4G, NUDT21, XPOT, ESS2, MRPL53, ERCC2, TOMM40, MRPL42, PTPA, MCM6, PRPF38B, NAE1, SNAPC1, E2F3, PCNA, CCNH, RPN2, ANKRD49, ENY2, AHSA1, DNAJC17, TSEN2, ITPR2, RPP21, MUCL1, MFN2, BRAT1, UFL1, YARS1, PNISR, KMT2D, SSBP3, VHL, HOXC10, ACTR5, KAT7, SNRPB2, CDIPT, DDX6, POLR2B, SNRPD3, ZCRB1, KRT72, ISCA2, PSMB6, ACTG1, ATP2A2, NOP16, ESPL1, RFT1, KANSL2, TBC1D15, MOCS3, PRR13, NUP62, SKIC8, TWNK, AAAS, USP22, CENPE, EIF4B, TNS2
Column: NIHMS1845179-supplement-2.xlsx-Hits_FDR0_05_Actin_Control-GeneID
Caption: approach (Figure 1B). The full list of hits from the screens is presented in **Table S1**

Genes (347): ENY2, USP22, GMPPB, LRRK2, THOC1, PHB2, SP1, RPL8, TRAPPC3, TMEM258, NUP160, POT1, MYBL2, PRPF40B, RPP21, EEF1A1, SNRPB2, ALYREF, CNOT3, PYROXD1, ATP23, RPL34, KDM4D, HOXC11, DNAJC17, SF3A3, ERBB3, MRPS11, WDR77, ZCRB1, DDX6, MCM6, NAA20, SLC35B1, NEUROD4, PUF60, ANKRD49, KRT82, MRPL45, TFDP1, DNAJC8, METTL14, XRCC2, KRT85, WDHD1, KAT7, RAD51D, CXXC1, MRPL42, CLEC6A, PFDN5, SNRPD3, HNRNPA2B1, GRB2, SNRPA, CTDP1, LSM12, WDR26, CDCA3, NUP58, BCL2L2-PABPN1, GLIPR1, NCAPG2, PPP1R8, ABT1, RHEBL1, TERF2, BRF1, B4GALNT1, HAUS3, NDC80, CWC15, NCAPD2, PPIL1, RTEL1, SRSF6, ZBTB7B, DHX9, METTL16, DNAJC11, PELP1, SNAPC5, THG1L, NAA25, GTPBP4, SRSF7, RPN2, NUP35, KRI1, RPS29, YPEL5, NOP16, ESS2, SEH1L, BRF2, FAM186A, COPB2, ATP5F1B, MCMBP, GEMIN2, ANAPC4, PABPC1, PPIAL4G, ELOF1, BCL2L14, TROAP, TFAP2A, TSC1, SNUPN, TSEN2, TGFBR1, MYH9, FANCL, TAMALIN, ATXN2, SNAPC1, ITPR2, FAIM2, SOCS3, TBC1D15, NUP133, ASH2L, BCDIN3D, UBTF, DDN, IGFBP6, MON2, ITGB7, DENR, LEMD3, MRPL51, ENDOU, MEN1, ATP6V0C, ACTR5, POLR3B, NAE1, MCM3, UFL1, GLI1, TYMS, CAPRIN1, SLC38A1, DDX54, ESPL1, INHBE, RTCB, DPAGT1, VEZT, TBCA, SCAF11, ADAMTS20, ANO6, FLII, AAAS, ABCE1, RFT1, SRRM1, DNM1L, LRRIQ1, STAC3, CNTN1, EIF4B, MRPL37, ATP2A2, CLASRP, XPOT, SOAT2, GINS4, POLR3H, ALG10B, SHMT2, LALBA, WDR73, EIF1, HNRNPK, BRAT1, HSP90B1, SERPINB6, ALG2, ATP6V1D, DDOST, RPP38, E2F3, CCT7, MRPS9, DOHH, GDF11, HOXC10, RPN1, ZNRF3, RUVBL1, PRIM1, FAM186B, POLR3C, PRR13, GINS3, XRN2, LSM11, YTHDF2, NUP62, TAF2, GEMIN6, NUDT21, ANKRD6, PRPF38B, PSMB3, PCNA, KMT2D, CACNB3, TTI1, TAC3, OSTC, PSMA7, HOXC8, VPS29, RAD51C, PSMB6, TOMM40, PRKDC, NUP54, LONP1, UBA1, DIMT1, RRM1, POLR2B, PSMD13, SSBP3, LSM6, HOXC6, LYZ, ACVR1B, MUCL1, ERCC2, CMTR2, TRMT10C, DAZAP2, RACK1, ZFP36L2, ELAC2, TSEN54, ZKSCAN2, CDS2, SS18L2, TSPAN31, KRT73, RCL1, AHSA1, POLD2, CSRNP2, GNB1L, RNF41, NCAPH, CORO1C, SRSF1, PRMT5, TESPA1, BRAP, LUC7L3, CCAR1, EIF4A3, IARS1, GLTP, CYCS, PPP6C, HIGD1C, UBA3, TNS2, SKA3, ORC5, KRT7, PTBP1, RPRD2, POLR3D, MRPL47, UBE2H, YARS1, SNRNP40, METTL3, ITPK1, ALG1, GABPA, DTYMK, POLR2H, ELP3, VHL, ANKRD52, ACTG1, CCNH, PTPA, HYOU1, MRPL57, CNOT11, MAU2, CSAD, ADCY6, MRPL53, PGGT1B, GEMIN5, SLC61A1, COXFA4L2, SPRYD4, MRPL39, CENPE, BCAS1, CELA1, XPO6, PA2G4, RARS2, APOF, KRT1, ATXN7L3, ZER1, HOXC12, DAD1, KANSL2, TTI2, SPC25, KRT72, OSGEP, SCAF1, PSMD12, CNOT1, LARP4, ISCA2, CTPS1, DUT, SF3A1, CARS1, MOCS3, SON, PNISR, NCKAP5L, SKIC8, PPIL4, LMBR1L, QRSL1, RPS13, UBE2A, CDIPT, MRPS35, MFN2, ACTB, PAXBP1, TSC2, CYB5R4, TRIAP1
Column: NIHMS1845179-supplement-2.xlsx-Hits_FDR0_05_Actin_Control-Symbol
Caption: approach (Figure 1B). The full list of hits from the screens is presented in **Table S1**

Genes (83): TMEM258, NCAPD2, DDX6, RTEL1, DAD1, TAF2, PABPC1, PSMD12, POT1, NAE1, RAD51D, PAXBP1, GINS4, ATXN7L3, DPAGT1, METTL14, XRN2, RPS13, GABPA, ALG2, COPB2, NAA25, TTI1, ATP6V0C, CLASRP, TSEN54, CYCS, ASH2L, PPP1R8, USP22, POLR2H, WDR73, DENR, PTBP1, LSM12, ERCC2, UBE2H, ELOF1, NAA20, DUT, CMTR2, TYMS, ATXN2, ENY2, ATP6V1D, TSC1, ORC5, TTI2, WDHD1, PTPA, CYB5R4, LUC7L3, TRIAP1, TSC2, YPEL5, RFT1, GNB1L, RACK1, SNRPA, MYH9, CNOT3, BCL2L14, EIF1, WDR26, GMPPB, UBE2A, MCM3, SRRM1, FLII, ALG1, MAU2, RPRD2, PNISR, RPN1, HNRNPA2B1, DDOST, VHL, ZER1, UBA3, PUF60, CTPS1, GINS3, RAD51C
Column: NIHMS1845179-supplement-2.xlsx-Hits_In_Common-Symbol
Caption: approach (Figure 1B). The full list of hits from the screens is presented in **Table S1**

Genes (86): CNOT3, ATXN2, GABPA, RFT1, PTPA, GINS3, UBE2H, VHL, DUT, GINS4, NAA25, CYCS, PPP1R8, RPRD2, SNRPA, PSMD12, DENR, MCM3, NAE1, TSC2, QARS1, POT1, PNISR, FLII, CFAP20, NAA20, YPEL5, ATP6V1D, MAU2, DAD1, ASH2L, UBE2A, PABPC1, WDR73, RTEL1, CTPS1, TSEN54, CYB5R4, ENY2, ZER1, RAD51C, NCAPD2, ORC5, DDOST, LSM12, UBA3, POLR2H, TRIAP1, TTI2, MARS1, ATXN7L3, PUF60, MYH9, ALG2, TTI1, TSC1, EIF1, GMPPB, RAD51D, METTL14, COPB2, ERCC2, XRN2, SRRM1, TAF2, WDR26, WDHD1, USP22, LUC7L3, RPS13, ELOF1, DDX6, RACK1, ATP6V0C, PAXBP1, HNRNPA2B1, PTBP1, DPAGT1, ALG1, BCL2L14, TMEM258, RPN1, GNB1L, CLASRP, TYMS, CMTR2
Column: NIHMS1845179-supplement-2.xlsx-Hits_In_Common-GeneID
Caption: approach (Figure 1B). The full list of hits from the screens is presented in **Table S1**

Paper: PMC9664452
